Paper: PMC8071666
Source: Rummagene, which extracts columns of genes from supplementary tables. Genes are given as human symbols even where the study used another organism, and not in the table's order.

Column: cjh-42-02-171.nxml--李冰等
Caption: 90%以上的MDS患者具有至少1个可通过测序检测到的突变或相关拷贝数变化[3]，典型的MDS具有2~3个驱动突变[2]，且至少50种基因突变与MDS的发病、进展、治疗及预后有关[4]。但MDS无突变热点，大部分基因突变的发生率不足15%。MDS的基因突变按照功能可分为8个类别：黏连蛋白、DNA修饰（甲基化/去甲基化）、染色质修饰、RNA剪接、转录因子、激活信号分子、肿瘤抑制和AML基因核磷蛋白（NPM1）、其他骨髓疾病基因[5]。Haferlach等[6]通过对944例患者进行测序，发现47个基因突变具有显著性，其中突变频率超过10%的基因包括TET2、SF3B1、ASXL1、SRSF2、DNMT3A和RUNX1，较不常见的突变（2%~10%）包括U2AF1、ZRSR2、STAG2、TP53、EZH2、CBL、JAK2、BCOR、IDH2、NRAS、MPL、NF1、ATM、IDH1、KRAS、PHF6、BRCC3、ETV6和LAMB4。驱动基因按功能分类，最常见的是RNA剪接（27.5%），其次是与DNA甲基化（20.7%）、染色质修饰（13.5%）、转录（13.5%）、RAS/信号转导（6.4%）、黏连蛋白（6%）和DNA修复途径相关的基因（4.1%）[2],[6]–[9]。而在李冰等[10]对中国MDS患者进行的研究中，表观遗传相关基因的突变频率最高，可达50%，其他依次为RNA剪接（35%~37%）、信号传导（2%~34%）、转录因子（24%）和细胞周期与凋亡相关基因（17%），与文献[4]结果相近。与西方相关研究相比，中国MDS患者U2AF1、SETBP1、CEBPA和CREBBP突变频率更高，而SRSF2、EZH2突变率相对较低，可能与研究对象的种族遗传背景及生活方式相关[6]–[7],[10]–[11]（**表1**  中国与西方国家骨髓增生异常综合征（MDS）患者基因突变频率比较SF3B1TET2SRSF2ASXL1DNMT3ARUNX1U2AF1TP53EZH2IDH2
Genes (10): ASXL1, CEBPA, CREBBP, FAT1, RUNX1, SETBP1, SF3B1, TET2, TP53, U2AF1

Column: cjh-42-02-171.nxml--Xu等
Genes (10): ASXL1, BCOR, DNMT3A, RUNX1, SF3B1, SRSF2, STAG2, TET2, TP53, U2AF1

Column: cjh-42-02-171.nxml--Haferlach等
Genes (10): ASXL1, DNMT3A, RUNX1, SF3B1, SRSF2, STAG2, TET2, TP53, U2AF1, ZRSR2

Column: cjh-42-02-171.nxml--Papaemmanuil等
Genes (10): ASXL1, DNMT3A, EZH2, IDH2, RUNX1, SF3B1, SRSF2, TET2, TP53, U2AF1
